Paper: PMC11540304
Gene lists read by software from the paper's tables and supplementary files (Rummagene). Names were converted to human gene symbols, whatever the organism studied; row order is not kept.

Column: elife-92074-supp3.xlsx-Sheet1-Supplementary_table_3_Antibodies_used_for_FACS_and_Taqman_probes_used_for_PCR
Genes (11): CD34, CD2, CD38, DPP4, THY1, GAPDH, CD19, GYPA, CR1, CD14, GAS2

Column: elife-92074-supp4.xlsx-nBM-Supplementary_table_4_nBM_cluster_marker_genes_generated_using_marker_search_in_Scarf
Genes (89): SKAP1, TCEAL2, ZNF467, ARMCX2, GBP2, H2AC6, NOG, TNFAIP3, ADGRG6, CLEC9A, OXT, IFI44L, ESAM, CCDC42, NR4A2, BCL2A1, EVI2A, MEIS1, OPTN, LAG3, CFH, TMEM163, MX1, SULT1C4, GSTO2, MLLT3, HOPX, JAML, SORBS3, SOCS3, UCHL1, SOCS2, MECOM, DLK1, GATA3, HSBP1L1, KLF5, SPOCK3, BEX1, GIMAP7, NKX2-3, PDZK1IP1, PTGER4, AVP, GLIPR1, SELENOP, SYTL4, PCDH9, PGM5, EMCN, UBOX5, CTSF, GIMAP1, MVP, FIGN, CRHBP, MPPED2, SCN9A, RBPMS, GBP4, CLDN15, ADAM28, MMRN1, BEX5, LIMCH1, TM4SF1, TPBG, GPAT3, PIK3IP1, NDRG2, CXCL2, IDS, H2AC8, EMP1, FAM133A, TNFSF10, HLF, SLC1A6, CDH7, PRKCH, PHLDB2, CALN1, PGLYRP2, SELENOM, ROBO4, H2BC21, GUCY1A1, RIC3, BIRC3

Column: elife-92074-supp4.xlsx-nBM-Unnamed_2
Genes (33): RYR3, P2RX5, LEF1, CTSL, DLC1, HBQ1, PLIN2, NECAB1, TST, ST6GALNAC1, PPP1R14A, SEC14L2, RNASE1, CXADR, SLC14A1, CSF1, KLF1, CD40LG, MTSS1, TNFRSF25, CR1, PMP22, SACK1D, DEGS2, APOC1, CRYM, GDPD1, CNRIP1, TRIB2, AKR1C1, ANK1, DHRS3, TMOD1

Column: elife-92074-supp4.xlsx-nBM-Unnamed_3
Genes (85): ALAS2, UBXN10, CA2, CSF1, SUCLG2, TNFRSF25, LEF1, SYNGR1, KLF1, SMIM1, SLC25A21, HBQ1, GAL, ST6GALNAC1, CD40LG, NDFIP2, ADD2, HSD3B7, PLIN2, NECAB1, KEL, FAM178B, PPP1R14A, NMU, SPTA1, HBA1, ELK3, DES, EPCAM, TRIB2, TGM2, PMP22, RBPMS2, FECH, RNASE1, NFIA, PKLR, RFESD, RHAG, LMNA, GATA1, BLVRB, APOE, CAST, CYP2E1, CCNE1, HBB, APOC1, XK, GRTP1, MYL4, PNMT, EPOR, HMBS, SMIM10, SELENBP1, CXADR, TLCD4, REXO2, TUBB2A, DNAJA4, AHSP, MTSS1, EPB42, SEC14L2, KCNH2, CDC42EP4, SRRD, FAM89A, TFR2, SACK1D, A4GALT, GAD1, COCH, CTSL, HBD, SLC25A15, ANK1, AKR1C1, UBAC1, HES6, CDH1, CD36, CNRIP1, CA1

Column: elife-92074-supp4.xlsx-nBM-Unnamed_5
Genes (32): CEBPA, TRH, KBTBD11, CEBPD, HBEGF, CFD, CD48, SUCNR1, IGFBP2, MPO, CITED4, HGF, TSPOAP1, CST7, CSTA, C1QTNF4, MTARC1, AZU1, UGT3A2, CLMB, LYST, RNASE2, PRAM1, RAB7B, PRTN3, CTSG, GPT2, CEACAM4, CLEC12A, SLC2A5, RNASE3, ELANE

Column: elife-92074-supp4.xlsx-nBM-Unnamed_6
Genes (12): TIMP3, PTAFR, PBX1, HDAC5, PGAP4, ADRA2A, PCDH9, MPP2, ABCC4, PHLDB2, SPOCK3, ARID5B

Column: elife-92074-supp4.xlsx-nBM-Unnamed_7
Genes (133): HCST, S100A9, HLA-DQA2, AKNA, MAPKAPK2, KCTD12, SH2B3, TYROBP, ITGB2, IRF7, RNASE6, F13A1, CTSZ, IGSF6, KLF2, TIMP2, IL3RA, CCDC50, PDE4B, TTC7A, JCHAIN, UNC93B1, ACY3, MPO, BCL2, FAM107B, JAML, SCPEP1, RUFY3, ID2, OTULINL, LRRC8C, SPNS3, ITGAL, MS4A6A, TNNI2, FGL2, KLF4, APAF1, AK5, KIAA0930, FLT3, LGALS1, CIITA, LY86, PIK3AP1, SHD, RPS6KA4, IL6R, ZFP36, DPYSL2, EDEM1, HLA-DQA1, AFF3, PRKCD, SMIM14, PAK1, DDIT4, BLNK, LYZ, SFMBT2, UGCG, SEL1L3, LGMN, CRYBG1, VPREB1, PTPRE, PARP8, DNTT, RASSF2, NKG7, MS4A4A, ANXA2, BAHCC1, HLA-DMB, NIBAN3, C12orf75, BASP1, IRF8, UBE2E2, SAMHD1, PDE7A, MEF2D, ADGRE5, CSF1R, CD180, LDLRAD4, CSF2RA, LSP1, HLX, CYTH4, PLXNB2, NAGA, NCF1, LPXN, MS4A7, DAPP1, HVCN1, GPR183, KCNE5, ABHD15, SERPINB8, CSTA, SLC15A4, LY96, KIF17, RAB11FIP1, RUNX2, BIK, GPR65, PLD4, POU2F2, ITGB7, TYMP, ARL4C, MPEG1, FUT7, SEMA4A, FCER1G, EGR1, IL17RA, SETD7, MNDA, LILRB4, S100Z, PAG1, SPIB, CORO1A, CEBPD, CIMAP1B, TASL, CD48, HLA-DOA

Column: elife-92074-supp4.xlsx-nBM-Unnamed_8
Genes (40): GP9, DSCC1, GP1BA, LTBP1, NRGN, PRTFDC1, SLC44A1, CD9, PBX1, FCGR2A, ABHD4, LAT, MPIG6B, RBPMS2, CMTM5, TMSB15A, GAS2L1, APBA2, SLA2, ADRA2A, SOS1, CD40, PDIA5, SELP, ST6GAL2, ARHGAP6, KCNK5, RGS18, PTGS1, NPL, LCN2, RAB27B, WFDC1, USP18, PDLIM1, ITPKA, SLC37A1, CAMK1, AKAP19, ITGA2B

Column: elife-92074-supp4.xlsx-nBM-Unnamed_9
Genes (102): PTTG1, MYEF2, ASPM, UBE2S, NEK2, RUMY4, SPDL1, CCNA2, CDK1, ARL6IP1, CKAP2L, SPAG5, KIF18A, KIF14, TOP2A, BUB1B, CCNF, BORA, NDC80, CDC25B, KNSTRN, BIRC5, SKA1, CCNB2, CDCA2, RACGAP1, ANLN, DEPDC1, GTSE1, PLK1, SPC25, MELK, INCENP, FBXO43, KIF20B, AURKB, RTKN2, CEP55, NCAPG, RNF26, GPSM2, CENPA, TUBB4B, SAPCD2, CENPE, KNL1, BUB1, KIF4A, PIMREG, MXD3, TPX2, CENPF, ARHGAP11B, RDM1, CCNB1, HMMR, UBE2C, PIF1, ARHGEF39, PBK, KPNA2, CDCA3, CKAP5, KIF2C, NUSAP1, PRR11, PARPBP, CDC20, KIFC1, SKA3, TTK, DLGAP5, NCAPH, OIP5, CDKN3, H2AX, SGO2, TROAP, ARHGAP11A, KIF20A, PHF19, KIF23, KIF15, CDCA8, SMTN, CDC25C, FOXM1, SGO1, HJURP, ECT2, KIF11, HYLS1, NUF2, PRC1, DEPDC1B, CIT, AURKA, DIAPH3, CENPN, CKAP2, MKI67, PSRC1

Column: elife-92074-supp4.xlsx-nBM-Unnamed_10
Genes (48): LMO4, OCLN, CHPF, DTWD2, RNASE2, PLAUR, PLD1, ZSWIM9, MS4A2, HDC, HSPA13, BACE2, DHRS9, NT5DC2, NLK, ANGPT2, UGGT1, EEIG2, RHBDD2, TPSAB1, ZNF609, SP4, SLC45A3, ATP10D, TLE1, ALOX5AP, HPGD, HPGDS, NTRK1, SIGLEC10, LPCAT2, RHEX, PSMC3IP, GALC, TENT5A, TTC27, MS4A3, NMT2, CLC, TPSB2, ERN1, RGS2, STAR, SEMA3C, CEBPA, TRIP4, EXD3, CSF2RB

Column: elife-92074-supp5.xlsx-1_Primitive-Supplementary_table_5; elife-92074-supp5.xlsx-1_Primitive-Unnamed_7
Genes (350): NIPBL, MGAT4A, NCOA2, FNDC3B, RNF144A, FAH, CDC26, PEX7, NRTN, DICER1, PITPNC1, CPNE2, GOLGA7, ZNF579, ITGAL, ZNF12, MIS18A, ERGIC1, DUSP1, JUP, TAF5, PRR7, PDE4DIP, ZNF621, PUS1, AGO3, HIPK2, ATP6V1E1, STIP1, F2RL1, ALPK1, MAL, MTFR1L, BACC1, MYO1B, HGH1, EIF2AK4, C10orf88, MED14, TPD52, EPOR, KCTD2, DCAF13, SLC12A2, SMAD3, CLCN5, PLEKHO1, FOXO1, ARL1, ADGRG5, CPAP, MIOS, ORC5, SETDB1, ACO2, MOB1A, HEATR1, CHSY1, PELO, ARL4C, SECISBP2, ANKRD52, CCDC125, SMNDC1, FASTKD4, ASB13, SIN3B, PRDX3, UNC45A, XKR6, ITPR1, TRUB2, CALCOCO2, TNNT1, ITFG1, TOMM70, CLDN15, TSLIG2, NDUFB6, LYSET, HEATR5B, RASA1, SAV1, BAG2, SLC25A27, CTNND1, GTF2E2, HSPE1, CGGBP1, PIP4P2, STARD9, RXRA, PCID2, ZNF791, SPOCK2, BMP1, TGFBR1, PROSER1, MAD2L2, UTP11, TTI2, GPN1, EXO5, FBXO9, GPAA1, MESD, TAMALIN, SPINT1, ZNF281, TAB1, IDNK, ZNF583, MDFIC, ALDH1B1, LCORL, ZBTB41, MAMDC2, AHSA1, ALKBH2, CHFR, TTLL10, TYROBP, FAM117A, FNTA, DGCR6L, ZNF280C, CPPED1, TSFM, GPR171, PIM1, MTRES1, PLEC, PANX2, EZR, NXF1, SLC39A1, LTBP3, NCOA3, SLC25A4, KANK1, RABEPK, TOLLIP, STRBP, RTN4IP1, C9orf85, CFAP92, UROD, RPP25, LFNG, PIAS4, RSAD1, NHLRC1, CBX6, RNASEH1, ELAVL1, MAPK8, PRMT5, NCBP1, CANT1, BRF2, CBR1, RUVBL2, CAMKK2, PPIL1, DMAC1, SLC25A11, BCLAF3, FLAD1, RRP1, MKNK2, SERAC1, RUNX3, FEM1A, C1RL, XRCC3, KHDRBS2, GLT8D1, SUV39H1, CSE1L, SUMO4, RALGDS, DENND5A, CD93, SANBR, GHITM, EIF5, TIMM21, SLC29A3, AIRIM, DENND11, PIN4, VOPP1, DDX20, MRS2, DVL2, FAM227A, PPM1L, PEAK1, PALS1, ZNF578, GON7, NAPEPLD, ELF4, KCTD7, SCYL1, UBE2H, SPTBN1, NCKAP5L, CTF1, PRPF19, ETV3, SLC35D2, FBXW11, JMY, SHMT1, MTMR10, CMPK1, IFFO2, IREB2, H2AJ, TRAF5, ARID2, FRS2, NAP1L5, ATP11C, SLC44A2, INTS13, PABPC3, HTATIP2, COCH, TSTD2, TRIM44, DSEL, GLOD4, OBSCN, GLUL, RPIA, GATA2, KANSL2, TCEAL8, KLHDC8B, EPDR1, PARP11, LAMTOR1, JAK3, CACNB2, SPRYD7, ANXA7, STARD3NL, PDIA4, APBA3, KLHDC3, SYNE3, SNX17, C1orf216, TAOK1, POP7, TRAF4, SPATA1, ATRIP, TUBE1, HCST, GUCY1B1, SELENOO, RNF215, ELAC2, TINF2, EIF5AL1, ATP5F1A, GAB2, ECD, GPCPD1, ZNF286A, ASAP2, UTP4, NSMF, CCDC136, IRAK3, RNF217, ADAT2, C21orf91, THAP11, VPS35L, UBE4A, SUSD1, SGO2, RPP14, ENTR1, OMA1, DPH7, SLC35A5, NEURL1B, TMEM154, LIPA, MYCBP2, CIITA, AP5Z1, TRDMT1, RFXAP, TLNRD1, MIDN, MED1, GTPBP3, PSMA3, RAB3A, FAM174B, WNK1, KSR1, PREP, PCED1A, KDM6B, CENPS, UQCC2, DSCC1, BTN2A2, NLRC3, POLRMT, NF1, ERCC6, ANXA3, GPR82, TPM4, RAB3GAP2, GOLGA8M, STK38L, RIPK3, UBOX5, FBXO4, AMFR, SPAG5, YIPF6, ZNF563, MAPK8IP3, MARCHF9, TBL1XR1, BCL3, BCAP31, SZT2, ZNF496, NUP93, PIP5K1B, ZNF212, SKI, STYX, SAC3D1, TESK2, KRAS, C1orf35, SPATA6, CPLANE1

Column: elife-92074-supp5.xlsx-2_MPP1-Supplementary_table_5; elife-92074-supp5.xlsx-2_MPP1-Unnamed_7
Genes (88): TTC31, DIS3, LXN, NSUN3, DOK3, SHF, PAWR, IPPK, BTBD10, CASP10, WDTC1, ELOVL6, ANKRD9, CEP76, LRRC37A3, NBPF9, DHFR, CAPN15, ANKZF1, MALT1, RNASE2, SNAPC1, CGAS, TCP11L1, ITGAX, MAGT1, SAMD13, FLOT2, ZBTB17, FGD5, SQSTM1, ZNF726, HACD2, TRIM52, PARS2, NUCKS1, E4F1, CCDC92, ABHD14B, CYTH2, TRIOBP, NCAPD3, ENKD1, CCDC9B, SEC61A2, HAGH, CAT, ARAP2, C6orf89, PLEKHA8, SLC39A6, DGCR2, ERMAP, ADAMTSL4, KYAT1, BRCA1, KTI12, DNM1, WDR45, KANSL3, HDGFL2, ASB6, CD4, ZBTB37, FBXW7, KBTBD8, ERCC6L2, ZNF121, IKBKG, HDAC9, IDH1, ARHGEF26, RRAGC, NFKB2, IL40, PKP4, DHX38, MFHAS1, RANBP17, CNPPD1, PRKCZ, CLDN12, SLC25A16, CYFIP1, C17orf100, PRKAR1B, ZNF786, USP24

Column: elife-92074-supp5.xlsx-3_My_Ly-Supplementary_table_5
Genes (73): INSR, FBXO8, NSMCE3, ZNF165, SLC46A3, KHDC4, GABPA, TMEM140, MYCN, SDHAF1, DNAJA2, C2CD3, TCF15, BRPF3, INAFM1, DXO, CMTR2, PRCC, ZNF76, TSPAN7, PAXIP1, IL18R1, PLEKHG2, PRNP, ZNF584, H2BC10, FOXM1, GNPTG, DOCK11, NCF2, NISCH, KLHL13, MESP1, LY96, SUCNR1, ARHGAP22, CLPB, SSPN, SH3BGR, UGDH, SLC18A2, XRCC4, SPPL2A, RFC4, SYCE2, MINDY3, FUOM, GPHRA, SLC7A5, CLIP2, PRR14, HRAS, ELMOD2, NUP43, ZNF749, MBD6, MLC1, FAM133A, TEDC2, STK32C, TMEM204, RNH1, XIAP, ZNF140, C11orf24, NADK2, ALDH5A1, RAPGEF1, SLC9A3, ENDOV, REEP6, APOL4, ADD1

Column: elife-92074-supp5.xlsx-3_My_Ly-Unnamed_7
Genes (72): SLC18A2, MBD6, FAM133A, SUCNR1, ALDH5A1, ZNF584, NSMCE3, UGDH, PRR14, RFC4, GPHRA, ENDOV, CLIP2, MINDY3, SDHAF1, INSR, PRNP, MLC1, CMTR2, PRCC, TMEM140, SLC7A5, LY96, KLHL13, NADK2, ELMOD2, APOL4, PLEKHG2, ZNF76, FUOM, ADD1, ARHGAP22, FOXM1, TSPAN7, DOCK11, SLC46A3, REEP6, CLPB, SYCE2, DNAJA2, SH3BGR, BRPF3, SPPL2A, IL18R1, TCF15, XRCC4, XIAP, TMEM204, TEDC2, ZNF140, STK32C, GNPTG, NCF2, INAFM1, SSPN, DXO, KHDC4, RNH1, GABPA, C11orf24, FBXO8, SLC9A3, ZNF749, RAPGEF1, NISCH, HRAS, NUP43, ZNF165, C2CD3, MESP1, PAXIP1, MYCN

Column: elife-92074-supp5.xlsx-4_Ly_pDc_mono-Supplementary_table_5
Genes (153): NUF2, HDAC3, PDCL, CORO1A, USP32, ACAT2, LUZP1, AIP, RRM1, CUTC, PFKP, ACER3, SEC13, DCPS, UBE2E3, ITGB1BP1, MND1, EMC7, MAP1A, RELT, PPP3CA, MYLIP, SERPINB1, HIKESHI, GFUS, PSMB2, HLA-DMB, IMPACT, PTP4A1, NCF1, IRF7, BCL9L, ACTN4, VAT1, NAMPT, ZDHHC3, TYMS, ACTB, VPS4B, AKR7A2, C12orf75, SH3BP2, SBDS, DERL3, YEATS4, SKA2, NUMB, IFT25, PLPPR3, EXOSC1, CXCL8, TARS3, CTSB, RNF216, ALOX5AP, DYNLT2B, CBLL1, CCNA2, CWC25, LSM3, ALCAM, PTTG1, IER5L, ANKRD28, SIAH1, HNRNPH2, RNASE6, VAMP8, YBX3, APLP2, ALDH2, OTUD3, IDH3A, TERF1, TMED3, GFOD1, ARL2BP, PABPC4, SLC75A1, SAE1, RRP12, LARP1, ZBTB43, DAGLB, NSMCE1, CLK1, ATG101, IL3RA, LEPROTL1, PCLAF, SBF2, FBXO3, TOR3A, NADSYN1, POU2F1, CALCRL, IFIH1, HLA-DMA, DGUOK, TSR1, BAZ2A, ARL8B, CDKN3, PPP3R1, SEPTIN9, VPS29, UBE2G2, KIAA0319L, BLOC1S1, MED15, CST7, FAM111B, CYTH1, RAN, TSPOAP1, CST3, MAP2K3, P2RX4, PAFAH1B2, FYTTD1, ITGB7, POMP, ZRANB3, NCOA7, CENPM, GNG7, HMGB2, EBP, ERG28, P2RX1, MALSU1, CFL1, SPINT2, LMO4, LRRFIP1, COX19, CYBA, MSRB3, TNFAIP3, DBNL, TFG, EIF2AK2, LAGE3, MYL12A, CSF3R, SEL1L3, TTC7A, DTYMK, UGCG, EMILIN2, MCUB, SEM1, CARHSP1

Column: elife-92074-supp5.xlsx-4_Ly_pDc_mono-Unnamed_7
Genes (152): DERL3, BCL9L, MALSU1, ACTN4, EBP, CBLL1, LMO4, VPS4B, LARP1, FYTTD1, TOR3A, DTYMK, MED15, NAMPT, FAM111B, SEC13, UBE2G2, IL3RA, SAE1, SEL1L3, MYLIP, POMP, GFUS, AIP, PPP3CA, PDCL, ATG101, BAZ2A, HIKESHI, ALCAM, MAP1A, EIF2AK2, MYL12A, NUMB, CUTC, MCUB, P2RX4, LSM3, CENPM, DAGLB, NCOA7, PTTG1, LEPROTL1, BLOC1S1, TARS3, RNF216, SEM1, TMED3, UBE2E3, PSMB2, GFOD1, SH3BP2, SBDS, TSR1, PPP3R1, CYBA, AKR7A2, SPINT2, APLP2, ALDH2, C12orf75, CLK1, HNRNPH2, NSMCE1, IFIH1, VPS29, DGUOK, SERPINB1, RAN, ANKRD28, SLC75A1, MAP2K3, ZDHHC3, CALCRL, PCLAF, KIAA0319L, ARL8B, CSF3R, PAFAH1B2, CTSB, YBX3, HDAC3, TNFAIP3, IRF7, ALOX5AP, EMC7, CYTH1, PLPPR3, POU2F1, PTP4A1, CORO1A, CFL1, HMGB2, CCNA2, NUF2, MSRB3, EXOSC1, VAMP8, CST7, DCPS, HLA-DMA, TSPOAP1, ARL2BP, USP32, FBXO3, IMPACT, SBF2, SIAH1, CXCL8, CDKN3, CARHSP1, OTUD3, NCF1, IFT25, TTC7A, ZRANB3, ACTB, ACER3, RRM1, PABPC4, RELT, ERG28, CWC25, SKA2, LUZP1, RNASE6, DBNL, P2RX1, TYMS, LRRFIP1, VAT1, ITGB7, CST3, PFKP, MND1, UGCG, DYNLT2B, TFG, TERF1, HLA-DMB, ITGB1BP1, YEATS4, GNG7, IDH3A, LAGE3, ZBTB43, IER5L, NADSYN1, RRP12, COX19, EMILIN2, ACAT2

Column: elife-92074-supp5.xlsx-5_My-Supplementary_table_5; elife-92074-supp5.xlsx-5_My-Unnamed_7
Genes (50): RNF10, NAA16, TFPT, UPP1, BEX3, ZMYND19, UPRT, EGLN3, THAP8, RGS18, ANGPT1, MED24, POLD3, BBS12, TLCD5, AKNA, LTN1, ZNF32, RPAP3, HELQ, HBEGF, IFNGR2, TLE5, BIK, DNAJC11, CYP20A1, MVP, THEMIS2, DDX19A, PRR3, IKZF2, PRC1, MAP3K8, LRBA, TMEM256, CAVIN1, SMPD4, TMEM42, FANCF, RAD18, TSPAN2, TMEM80, MED9, GSPT2, ROBO4, FSCN1, VASP, RHOT2, WDR62, TENT5C

Column: elife-92074-supp5.xlsx-6_MPP2-Supplementary_table_5; elife-92074-supp5.xlsx-6_MPP2-Unnamed_7
Genes (121): CERS5, CMTM5, CYB5R1, RELA, EXOSC9, VPS26C, CNTLN, HSDL2, UQCRC2, TOP2B, C1orf21, EEF2, GEMIN8, VSIR, EHD2, TBC1D2, MGME1, ETFRF1, SULT1C4, HSF1, PRPSAP2, HMGXB4, MRFAP1L1, TRIM4, FAM227B, SYNJ2BP, TPBG, ZNF398, ZNF688, EIF3E, TBC1D9B, MAP3K11, ZNF460, ZPR1, IGSF10, SRP68, TNRC6C, STK26, G6PD, RNF13, TSPAN32, MCM6, PTER, PHTF1, RMDN1, SLC38A9, C11orf71, MSH6, GALNT2, ABCF1, IFIT2, LMBRD1, INPP5K, OGDH, TAPBPL, XRCC2, NTAQ1, CPSF6, IFIT3, TMUB2, SPOP, ING4, DOK4, CASP4, IL12A, BEND6, ILF3, SC5D, PPP1R11, AMPD2, ZNF141, MBD1, B4GALT7, ADAM8, FAM120A, TIPE2, ATP6AP1, BORCS6, HSD17B8, RTKN, SMTN, SPTA1, ARHGAP45, PGP, PRR16, AKTIP, UBA3, PLSCR1, PEX14, CHEK2, FAABTP, MID1IP1, ACSL1, CYSLTR1, NPW, UBE2D1, ZNF415, PIP4P1, RCHY1, PRKD2, DBF4, DNMT1, ZNF397, ULK3, TMEM91, PABPC1, RABGGTA, IPO5, GCN1, EBAG9, SLC9B2, ATL1, EEF1AKMT3, ZNF181, MT2A, HNRNPUL1, SLC10A5, MYO1F, BTD, CRYBG1, BIN2

Column: elife-92074-supp5.xlsx-7_MEP-Supplementary_table_5
Genes (102): HTRA3, COL18A1, GNG10, NUP188, ZNF599, ARHGEF11, SH2B2, PLA2G1B, SPRY2, NPRL2, RAB6B, WDR7, ARMC7, CYP7B1, MPP7, KLHL26, ALDH3B1, SH3GLB2, GALM, ADAM22, P2RY8, GNA15, ELMO2, SERPINH1, CDH7, CCDC117, ZMYND12, XPO6, RRM2B, HERC1, FAM221A, ZNF829, STAT2, IKZF1, PI4KA, NXT1, MSRB1, IDE, C20orf203, PROSER2, MPZL2, ATP7A, TMEM92, RECQL5, YLPM1, ZNF526, SCML2, UBR3, PRKG2, RNASE3, GPR65, YIPF1, RASGRP1, SACK1D, AMOTL1, NTRK1, ZNF778, CFAP418, TMEM131, ATAT1, KLC2, WDR5B, KIAA0586, CLCN6, TRAF3, ASB7, STAC, P2RY1, APBB3, SH3TC1, MUC1, GRB10, AKT1S1, DNLZ, PDE12, ZYG11B, KDM4C, DCBLD2, CTH, KRTCAP2, JAZF1, ALG2, FAM13A, TEPSIN, COX18, PGLYRP2, TBC1D25, TOM1L1, IFNGR1, KAT2B, BLTP3A, TBC1D14, RGS10, BLOC1S3, SIK2, CSF1, POMT1, FPGT, DERL2, RXRB, KCTD1, ZNF570

Column: elife-92074-supp5.xlsx-7_MEP-Unnamed_7
Genes (103): NPRL2, ALDH3B1, TBC1D25, AMOTL1, KDM4C, MPZL2, POMT1, GALM, IDE, TOM1L1, NTRK1, ZMYND12, GPR65, GNA15, P2RY1, YLPM1, CFAP418, ZYG11B, FPGT, CLCN6, AKT1S1, FAM221A, CSF1, ARHGEF11, KRTCAP2, KLC2, SH3TC1, SPRY2, COL18A1, BLOC1S3, RNASE3, UBR3, ZNF570, PDE12, COX18, APBB3, KLHL26, MPP7, KAT2B, RGS10, IKZF1, NXT1, SH2B2, C20orf203, STAT2, ARMC7, DNLZ, NUP188, ZNF526, ZNF778, XPO6, PRKG2, MSRB1, PLA2G1B, WDR7, ZNF599, ELMO2, HERC1, PROSER2, ALG2, BLTP3A, PI4KA, ATP7A, DERL2, RASGRP1, RECQL5, PGLYRP2, WDR5B, CTH, SIK2, FAM13A, SH3GLB2, ATAT1, KCTD1, HTRA3, CDH7, RAB6B, TEPSIN, IFNGR1, RXRB, TMEM131, ASB3, CCDC117, SERPINH1, YIPF1, GRB10, DCBLD2, JAZF1, SACK1D, KIAA0586, ADAM22, GNG10, TBC1D14, ZNF829, TRAF3, ASB7, TMEM92, MUC1, RRM2B, STAC, P2RY8, CYP7B1, SCML2

Column: elife-92074-supp5.xlsx-8_MkP-Supplementary_table_5; elife-92074-supp5.xlsx-8_MkP-Unnamed_7
Genes (68): WRAP73, NEIL2, ZBTB16, ANKRD17, RBM28, PLEKHF2, ITPKA, DOCK8, STAU1, PPP4R3B, MAX, USF2, ZBTB44, CPA3, RAB38, PHF23, SLC35A4, MORC3, CSF1R, CLC, DMC1, ADNP, ACVR1, STX5, RRP1B, SLA, ZNF251, GP1BA, EIF2S3, AKIRIN2, DTX2, ILK, CLIP1, CNN2, CCL5, TICAM1, RBM26, CARD8, BAZ2B, PAGR1, GTF2F1, RBM42, ERV3-1, APOC1, ZNF675, WWOX, CIAO3, TMBIM1, FBXO5, ATP2B4, RSU1, L3MBTL4, SCFD2, STRIP1, ABRACL, SLC37A1, UBL4A, ABHD4, RAP1B, CTSA, SUOX, NR3C1, PURA, RAD54L, UGP2, CD44, PYM1, TMEM203

Column: elife-92074-supp5.xlsx-9_ErP-Supplementary_table_5
Genes (244): GDF11, CD69, MCAT, TRAF4, EPC1, LCP2, SPRYD4, ZNF19, H3C12, RNMT, MARF1, TSPAN17, SEMA7A, AKAP7, TMEM161B, SYNGR1, IRF1, POMK, PITPNM2, ZBED6, ATP23, ZDHHC6, RASSF2, SPIN2B, CNNM2, LIN54, TNS3, C12orf60, HEATR3, PUDP, MKI67, DNAAF3, BCL10, ECH1, STK4, DENND4B, IFT46, PSMG1, CENPE, PSMB7, DIP2B, CNOT6, MSL2, KIFC1, SLC25A23, GMPPA, SIGLEC10, GPN2, PDZD11, ALG1, JAM3, MED17, SLC9A8, RRAGB, NSDHL, H2BC26, FUT1, LST1, SWT1, FAM8A1, A1BG, ZDHHC17, TENT5A, RARS1, H2BC5, UMODL1, CEP128, CCDC24, GNB5, CDK4, ZNF789, GPC2, ADSL, GALNT12, NOL4L, ZNF384, MIEN1, FBXW8, NBR1, CMC4, SIRT6, GNE, OSBPL11, ZNF618, SPINDOC, CCL23, TRAF2, WASL, ABCA7, HYPK, NOP16, ZNF695, PARP14, CSRNP1, TIAM1, ZZZ3, KHDRBS3, ATP1B1, ANKAR, SLC29A1, PIK3CB, KLF6, CD84, RPAP1, UQCC1, SAP30L, HDAC4, ZNF880, BRPF1, FYB1, RAP2A, RIDA, ZDHHC18, MTHFD2, KATNB1, SSH1, RIC8A, CMTR1, DORIP1, AIMP2, AGFG2, KIF11, TEFM, VEZT, FNBP1, PYROXD1, CHAC2, FKBPL, BCDIN3D, TMEM87B, NUB1, NICOL1, KLHL11, TLE1, ARMH1, ZWILCH, TTI1, ELOVL7, DOLPP1, ZBTB24, CCNE1, B3GALNT1, C21orf58, FAM20B, WDR35, NDUFA6, ZNF507, PHF8, PTPN13, H4C1, HP1BP3, ATG2A, RCBTB1, PKD2, ECT2, EEF1AKMT4, DYNC2I2, CDKN1B, FOSB, MAP3K5, C6orf136, MYO1F, CLP1, H4C11, MRTFB, ST8SIA4, SRI, ATP7B, ALG14, PRKCB, BRAP, AVP, ARVCF, SCRIB, WASF1, PLAGL2, FARP2, PIGF, FOXN2, RNF121, NDUFB9, DPCD, GRAMD4, ANLN, SH3D19, YIF1A, DHX8, PARP15, INPP5B, ZNF443, TANGO2, DPY19L1, TSPAN6, PTS, CLEC16A, NIPA2, PTCH2, ZNF670, GLRX, POLDIP2, MTCH2, TMEM165, ATF7IP2, NOP10, APAF1, DDX56, ITGAV, SLC5A6, APOA1, SESN3, JPT2, ASPM, ESS2, TENT4A, CYP2E1, RUSC1, XPR1, CLSTN1, PELI2, CAPN7, TSC1, SERPINB6, RAB2B, FAM53B, TAB2, CPED1, FAM117B, TBC1D2B, DIP2A, MED31, ZNF316, TNPO1, PPP2R3B, TFE3, ARHGEF12, FAM171A2, NEK7, YPEL3, TRIM38, GYG1, SFRP5, SRGAP2C, H2AC4, CRY1

Column: elife-92074-supp5.xlsx-9_ErP-Unnamed_7
Genes (245): DENND4B, SIGLEC10, TBC1D7, WDR35, SLC5A6, FYB1, GYG1, H3C12, WASL, PTPN13, PSMG1, ARHGEF12, VEZT, TRAF2, PPP2R3B, NOP16, TANGO2, BRPF1, TSC1, FNBP1, PARP14, MKI67, RARS1, GDF11, RASSF2, ZNF880, TMEM161B, SFRP5, SESN3, ZDHHC18, PLAGL2, TTI1, B3GALNT1, EEF1AKMT4, ZNF19, CENPE, SLC9A8, HDAC4, ZNF695, H2AC4, ZNF443, FAM8A1, PKD2, SLC25A23, ANLN, FARP2, H2AC19, MTHFD2, C21orf58, CNNM2, PRKCB, PIK3CB, ZWILCH, TRIM38, KIFC1, ABCA7, CD69, CLEC16A, ESS2, FAM171A2, SYNGR1, DYNC2I2, GMPPA, MAP3K5, KHDRBS3, GPN2, BRAP, DDX56, AVP, TENT4A, PSMB7, ZDHHC17, ARMH1, KLHL11, ECT2, NDUFB9, TRAF4, TSPAN17, ANKAR, CSRNP1, MED31, AGFG2, DPCD, RCBTB1, MARF1, GNE, NBR1, PUDP, MED17, NUB1, TNPO1, H4C1, FOSB, STK4, RIC8A, UMODL1, MYO1F, C12orf60, CCNE1, RNF121, PTCH2, NSDHL, FAM117B, HEATR3, TIAM1, TEFM, MSL2, ITGAV, LST1, TENT5A, AIMP2, SIRT6, TMEM165, ADSL, GALNT12, YIF1A, DIP2B, KATNB1, DNAAF3, NICOL1, GPC2, KIF11, MCAT, YPEL3, INPP5B, TLE1, BCL10, ELOVL7, PYROXD1, AKAP7, ATP23, PIGF, RIDA, RUSC1, CLSTN1, FOXN2, TBC1D2B, GLRX, BCDIN3D, PELI2, ZNF507, FAM20B, ZBTB24, FAM53B, ZNF316, CEP128, SPIN2B, ATP7B, POMK, PITPNM2, ZNF670, XPR1, POLDIP2, CPED1, SPINDOC, RAB2B, RNMT, TAB2, NOL4L, SWT1, NEK7, TMEM87B, MTCH2, DIP2A, CLP1, SERPINB6, SCRIB, JPT2, H2BC26, IFT46, PTS, CDKN1B, CCDC24, FUT1, FKBPL, WASF1, ALG1, NIPA2, CMC4, APOA1, TSPAN6, HP1BP3, SRI, DPY19L1, SSH1, HYPK, GRAMD4, CCL23, PARP15, GNB5, ZDHHC6, ST8SIA4, DORIP1, ZBED6, RRAGB, SRGAP2C, ASPM, CYP2E1, CD84, JAM3, CDK4, CRY1, ZNF618, MIEN1, SAP30L, CMTR1, CHAC2, ATP1B1, DHX8, ALG14, A1BG, ATF7IP2, ATG2A, PHF8, UQCC1, CAPN7, RPAP1, NDUFA6, MRTFB, SLC29A1, ZNF384, EPC1, APAF1, TNS3, SH3D19, LCP2, LIN54, NOP10, C6orf136, SEMA7A, H2BC5, H4C11, CNOT6, SPRYD4, RAP2A, PDZD11, ECH1, DOLPP1, FBXW8, ARVCF, ZNF789, OSBPL11, TFE3, KLF6, IRF1

Column: elife-92074-supp5.xlsx-10_Baso_mc-Supplementary_table_5
Genes (34): TMEM25, CNIH1, CALU, NSMCE4A, NMI, S100A4, PPIB, BTF3, TSC22D4, MSN, IGBP1, TRIP4, ZFP36, LENG1, REC8, UQCRB, PHF20, POLE4, RILP, GALK2, KLF1, STK3, ARL6IP5, SPRY1, UBE2N, GTPBP8, SGF29, MPV17, AKR1C1, EXOSC5, PPFIBP1, HDAC2, OARD1, QARS1

Column: elife-92074-supp5.xlsx-10_Baso_mc-Unnamed_7
Genes (33): IGBP1, EXOSC5, RILP, S100A4, NMI, OARD1, HDAC2, KLF1, UQCRB, SPRY1, REC8, LENG1, TSC22D4, AKR1C1, ARL6IP5, BTF3, ZFP36, PPIB, TRIP4, STK3, TMEM25, UBE2N, CALU, SGF29, NSMCE4A, PHF20, CNIH1, MSN, MPV17, GTPBP8, POLE4, PPFIBP1, GALK2

Column: elife-92074-supp5.xlsx-11_Cycling-Supplementary_table_5; elife-92074-supp5.xlsx-11_Cycling-Unnamed_7
Genes (88): PCGF1, ACIN1, BST1, SLC25A14, IL15, ARID4B, HAUS3, CCND1, LIMCH1, HBB, MYOZ3, MTREX, RAB5B, VPS45, SAT2, LYST, TCTN3, KRT1, NDUFAF2, DYNLT3, LILRA2, AASS, SLC2A13, C19orf38, MYH10, ITM2C, ADD3, CD200, SORBS3, REST, MFGE8, MS4A4A, CDK11B, C17orf75, CTSO, ARHGAP9, RAB7B, AKAP8L, AGPAT2, ZNF644, PICALM, TPP2, KNSTRN, ETHE1, TRH, CSF3R, CDKN2AIP, NBEAL2, ACY3, HSD17B7, IDS, CAPG, RAB39B, NR1H3, HLX, STIM1, C1GALT1C1, UGT3A2, TCHP, SORL1, F13A1, GSE1, MELK, CTNNBIP1, RGS3, EXOC6, TBCB, OAS2, DISC1, BCL7A, PARP16, GAPT, UBLCP1, GFI1, EMP1, MICAL3, TMX3, CEBPD, ZMAT1, EXOG, PGM1, CXCL2, SMURF1, RUMY4, MTIF3, CFAP97, CBX3, CDH2

Column: elife-92074-supp6.xlsx-Primitive_BA_vs_BA--Supplementary_table_6
Genes (388): CORO1A, TRIM16, NR6A1, SLC50A1, ARMH1, SRGN, TMEM178A, APBA2, NR4A2, CACNA1D, SLC8A1, MAN2A2, NR4A1, IGSF10, RSU1, CXCR4, CCDC24, KYNU, CYBRD1, MIPOL1, MRC1, MCUB, TBXA2R, MMP15, SNAPC1, BMPR1B, LRG1, ACOT7, RXFP1, GLIPR2, PTGS1, QPRT, RASA1, SELP, RNF180, DHCR24, HLA-DMB, POGLUT2, GSTZ1, HOOK1, NCF4, PDE4B, MYO1B, N4BP3, FBXW9, RAB31, FMNL2, H2AC12, FUZ, ZBTB16, HYCC1, BEST1, KHDRBS3, ARHGAP32, UCP2, JUN, MPST, TNFAIP8, NKG7, ATF3, WDR86, ARHGAP20, ZNF331, ETHE1, CASP10, ARHGAP18, LIMCH1, GPR27, PURA, CDC14B, HERC5, IL1R1, TSPAN2, MMEL1, CEBPB, PBX3, GASK1B, SASH3, S100A11, RHEX, EHD2, COL6A2, HCK, PTPRD, BCL6B, EVL, JOSD1, DNM3, SLC40A1, MARCKS, PIK3R6, ZNF467, FSCN1, TYROBP, ASB9, MZB1, STOX2, PCDH17, CRIP1, ARHGEF12, FTH1, H2AC8, C1orf21, LGALS1, ENAM, LRRN1, TSC22D1, CFH, ABI3BP, NEURL1B, SESN2, NRP2, CD79A, DSEL, PLXDC2, SEMA6A, ROGDI, MBOAT2, VPS8, GPR171, CAPN11, H2BC4, NR4A3, STK17B, ATP2A1, GLI2, MAP4K4, NCOA7, UBL3, C1orf54, FAS, TCEAL2, AFDN, TNFRSF18, ABCB1, GOLGA8B, TNNT1, THSD7A, ANXA5, LOXL1, H2BC18, MLLT3, LRRK2, RASSF6, MAGI2, ZNF385D, SAMHD1, FKBP10, CCL5, FOSL2, CHDH, FOS, KLF2, UCHL1, SPOCK2, CKAP4, BEX5, RGL4, MED12L, BTN2A2, EVA1C, ABCA13, GOLGA8N, VSTM4, RAB11FIP1, TMEM273, A4GALT, OLFML2A, FANCF, PCDH9, RAB27B, APLP2, ZMAT3, EPB41L2, NCF2, SLC35F3, CDCA7, CYFIP2, SLC16A7, SNED1, WDR41, ARHGAP10, LYPLA1, TBC1D4, PLAU, LTB, CD69, JCHAIN, SELENOM, H2BC6, PPM1H, LILRB2, SCN2A, GSTM3, DDX24, KCTD7, DACH1, IRS2, SELPLG, LYPD6B, FAM110B, GGT5, EBF1, PPP2R2B, DPP4, IGF1R, PRMT9, PLAG1, SEPTIN11, CEP15, NOS1AP, PPP1R18, BMP6, CRADD, LDLRAD2, ORMDL3, NDUFAF4, MNMIP1, TMEM63A, FOXO1, SLC45A3, FBXO6, EGFL6, SGIP1, HCST, AOAH, RIC3, IGF2BP3, CABLES1, MAF, PDK1, SACK1A, AREG, GIMAP2, FHL1, CPXM1, S100A16, TIMP3, NFIA, ABL1, C6orf141, NEDD4L, BCL6, GNPTAB, IL1RAP, PDE9A, MAL, IL12RB1, DOCK1, MFAP4, MAMDC2, MPIG6B, PGM5, GAS7, DPEP3, GOLGA8R, COL6A1, SORT1, BEND7, MPDZ, SCN9A, H2AC11, EMB, PNMT, INSR, FXYD6, CREM, GPRASP1, NAAA, PRNP, ST6GAL2, LIN7A, LYZ, H2BC8, GAS2, RRAGD, PERP, RAI14, TNNT3, BEND6, PCP4L1, CHCHD7, CRHBP, ZBTB4, MAP1A, APOL4, LFNG, VWF, IL2RA, LAPTM4B, SLC43A2, MYCT1, NRG2, MT2A, CA2, GOLGA8M, GSTM2, PTP4A3, WWC2, FZD3, SLC12A5, BLVRA, RSPH1, WASF1, STAP1, BTK, PIEZO2, DYNLT5, CD200, IFITM1, ACSM3, PALD1, TTLL10, NFIL3, CHRM2, KCNK17, TNFAIP2, SMARCA1, LGALS3BP, DENND6B, IRAK3, SOCS2, CCN3, EGR1, CENPV, STON2, C8orf88, EFNA1, SETBP1, NFE2L2, ANKH, H2BC5, TNFSF9, TTYH1, PRKCH, OAS3, EPHB6, TLE4, PLCL1, H1-2, SSBP3, MAPKBP1, GOLGA8A, FAM47E, CD55, FCER1A, SELL, KLRG1, SPMIP7, CPNE2, SMIM10, ARHGAP6, BIVM, SLC4A4, COMMD6, TSPAN15, ADGRG5, FRY, SGMS2, DPEP1, RUFY3, CXCL11, PRDM16, SPARC, TUBB6, MEF2A, TNFRSF4, KLF7, HAS2, BHLHE41, SDK2, SELENOP, RALA, STAC3, KIT, PARD3, LEPR, TSC22D4, THBS3, ENAH, KICS2, TRABD2A, TSC22D3, CACNB2, TSEN15, ADAM19, PDE1C, ITGAL

Column: elife-92074-supp6.xlsx-Primitive_BA_vs_BA--Unnamed_7
Genes (384): H2BC18, ARHGAP18, MYO1B, MAP1A, BEND7, FHL1, KYNU, GOLGA8N, DENND6B, CPNE2, TCEAL6, IRS2, NCF2, MAF, NR4A2, SNAPC1, FOSL2, CKAP4, PDE1C, CYFIP2, CASP10, TMEM63A, ARHGAP6, PDE4B, SACK1A, ARHGEF12, SCN2A, PERP, FZD3, BLVRA, N4BP3, MAGI2, SLC50A1, HCK, NOS1AP, KLRG1, TNNT3, IL1RAP, GSTM2, HERC5, BTK, ORMDL3, AREG, COL6A1, COMMD6, GPR27, EVA1C, LILRB2, SETBP1, NR4A1, CDCA7, CRADD, TLE4, ZBTB4, SESN2, LOXL1, ARHGAP20, GSTM3, GPRASP1, RAB27B, KIT, TIMP3, ADGRG5, TSC22D3, PPP1R18, VPS8, MLLT3, GSTZ1, CACNB2, TSPAN15, S100A16, KLF7, ARMH1, CD69, GOLGA8R, QPRT, GLI2, APOL4, BCL6B, PURA, CHRM2, RHEX, ZNF385D, COL6A2, UCHL1, PCDH17, APLP2, AFDN, C1orf21, MNMIP1, A4GALT, ZNF331, SCN9A, LIMCH1, MED12L, WASF1, WWC2, TUBB6, KHDRBS3, THSD7A, ACSM3, GNPTAB, PPP2R2B, CD200, CORO1A, CA2, PIK3R6, PCDH9, CCL5, HOOK1, NRP2, ABCB1, CD79A, SORT1, STAP1, PTGS1, CXCL11, SLC12A5, PDE9A, FANCF, WDR41, KLF2, RAB31, MT2A, EGFL6, MIPOL1, NR4A3, MMEL1, SLC40A1, TRIM16, STOX2, EPHB6, C6orf141, DPP4, NKG7, EBF1, PCP4L1, FKBP10, MPDZ, NRG2, TTLL10, BMPR1B, FSCN1, UCP2, PIEZO2, MARCKS, EFNA1, TNFRSF4, NDUFAF4, DYNLT5, H2AC8, THBS3, KCTD7, CACNA1D, ITGAL, GOLGA8B, S100A11, IGF2BP3, H2BC5, LEPR, C8orf88, LGALS3BP, FXYD6, TBC1D4, RSU1, PPM1H, PLAG1, CHDH, TNFAIP8, MZB1, PNMT, SAMHD1, SOCS2, TSC22D4, EHD2, TRABD2A, CFH, NFE2L2, SGMS2, RASA1, CRHBP, ZMAT3, LDLRAD2, ABL1, TNFRSF18, SLC8A1, RXFP1, ENAM, C1orf54, EVL, LIN7A, H2AC12, SELENOM, HAS2, H1-2, RASSF6, DHCR24, GOLGA8A, ABCA13, TCEAL2, NFIL3, MAPKBP1, MCUB, ATF3, UBL3, TSEN15, FBXW9, MYCT1, CXCR4, LRRN1, SPARC, DPEP3, APBA2, HLA-DMB, SPMIP7, SLC4A4, ZNF467, LTB, NFIA, RUFY3, CREM, TNFSF9, GIMAP2, LYZ, MPIG6B, FUZ, BHLHE41, SASH3, SMIM10, SLC45A3, RAB11FIP1, LFNG, CENPV, GAS2, ARHGAP10, TMEM273, INSR, NR6A1, PTP4A3, DOCK1, DNM3, ETHE1, FRY, ROGDI, TTYH1, IL1R1, RIC3, ANXA5, PLCL1, MRC1, HCST, FAS, MAMDC2, MAL, STAC3, MMP15, CYBRD1, FTH1, SELP, SPOCK2, FAM47E, IL2RA, TSPAN2, BTN2A2, FOXO1, PALD1, MBOAT2, SLC16A7, CDC14B, ABI3BP, LGALS1, RAI14, ANKH, SLC35F3, CEBPB, FAM110B, PRKCH, PLXDC2, CABLES1, LRRK2, LYPLA1, DDX24, IGF1R, EMB, SDK2, KICS2, CD55, TYROBP, KCNK17, EGR1, SMARCA1, SELL, LAPTM4B, TSC22D1, DSEL, CAPN11, SGIP1, CPXM1, MFAP4, IRAK3, ENAH, BEX5, PARD3, PLAU, SRGN, TNNT1, FBXO6, MEF2A, CRIP1, RSPH1, RALA, MAN2A2, GLIPR2, VSTM4, TNFAIP2, MPST, BEND6, ADAM19, JUN, FCER1A, CHCHD7, PRMT9, BCL6, STON2, GPR171, SEMA6A, EPB41L2, DACH1, ST6GAL2, DPEP1, IL12RB1, SNED1, POGLUT2, LRG1, SELENOP, ARHGAP32, TMEM178A, FMNL2, WDR86, CCDC24, FOS, H2AC11, RGL4, AOAH, GOLGA8M, BMP6, RRAGD, ACOT7, SSBP3, PRDM16, ZBTB16, GASK1B, RNF180, PGM5, NCF4, NCOA7, ASB9, GAS7, LYPD6B, OAS3, PRNP, GGT5, JCHAIN, NEURL1B, VWF, JOSD1, PDK1, NAAA, IGSF10, OLFML2A, STK17B, SLC43A2, NEDD4L, TBXA2R, CEP15, SELPLG, PBX3, PTPRD, BEST1, ATP2A1, MAP4K4, BIVM, IFITM1, HYCC1

Column: elife-92074-supp7.xlsx-1_Primitive-Supplementary_table_7; elife-92074-supp7.xlsx-1_Primitive-Unnamed_7; elife-92074-supp7.xlsx-2_MPP1-Supplementary_table_7; elife-92074-supp7.xlsx-2_MPP1-Unnamed_7; elife-92074-supp7.xlsx-3_My_Ly-Supplementary_table_7; and 17 more
Genes (68): CALM2, PAK2, RAB11FIP1, TRAPPC10, PRP4K, H1-5, DPM1, RNF5, ATP6V0E1, MAZ, URI1, HNRNPL, SPG21, PEX11B, SETD2, H1-3, PPP1R14B, TMSB4X, PTBP3, DRAM2, H2AC20, BOD1L1, LRPPRC, CD81, ALYREF, HENMT1, GNAS, CXCR4, H2AC16, DNM1L, HUWE1, YME1L1, SFT2D1, TOMM20, TM2D3, PLCG2, MLLT11, POLR2A, PAXBP1, DPY30, DDX3X, MARCKS, MBD2, BCLAF1, QKI, JUND, SMIM30, NPM3, RFLNB, H1-2, MBNL1, VPS72, NSA2, ATXN2L, H1-4, KMT5A, LRRC75A, NME2, TMEM14A, SMG1, TAF10, CDV3, IQGAP1, BRD7, GTF2H5, MIF, VEGFB, SELL
